Gene lists read by software from the paper's tables and supplementary files (Rummagene). Names were converted to human gene symbols, whatever the organism studied; row order is not kept.

Genes (7): ALK BRAF EGFR KRAS MET ROS1 VEGFA
Column: sj-docx-1-iji-10.1177_03946320251343943.docx-3-Drug_category

Paper: PMC12126678
